Paper: PMC8816497
Gene lists read by software from the paper's tables and supplementary files (Rummagene). Names were converted to human gene symbols, whatever the organism studied; row order is not kept.

Column: 784_2021_Article_4093.nxml--Marker
Caption: QuantiTect Primer Assays (Qiagen, Venlo, Netherlands) were selected for the target genes, IL-2, IL-6, IL-**1**  Product details and charge numbers of the used markersIL-2IL-6IL-10MMP7MMP9CD90CD11aGAPDH
Genes (7): GAPDH, IL10, IL2, IL6, MMP7, MMP9, THY1
